Paper: PMC3799445
Gene lists read by software from the paper's tables and supplementary files (Rummagene). Names were converted to human gene symbols, whatever the organism studied; row order is not kept.

Column: supp_gkt685_nar-01670-n-2013-File013.xls-Table_S5-Unnamed_1
Caption: Supplementary Data
Genes (41): ATOX1, TMEM45B, RIBC2, CCDC134, VRTN, ZNF311, FABP3, MYO7B, KLHL40, SAPCD1, ORM1, PPP3R2, RPL3L, MAGEA9, SOWAHD, MS4A8, CXCL9, PRAMEF18, PEAK3, APOF, XCL1, FUT9, CPT2, OR52I2, FBXL7, TMEM198, CFAP206, HBZ, CD200R1L, OTUB2, TLR6, RAB3IL1, ACOT6, PXDC1, MYLIP, KRT2, PPP1R42, SOX10, ARAF, PXDN, MAGEA9B
